Paper: PMC12620564
Gene lists read by software from the paper's tables and supplementary files (Rummagene). Names were converted to human gene symbols, whatever the organism studied; row order is not kept.

Column: HSR2-8-e71488-s003.xlsx-Sheet1-Supplementary_data_file_1_List_of_genes_in_modules_blue_and_green
Genes (622): ABCF1, ABCF3, ABL1, ACADVL, ACD, ACIN1, ACLY, ACO2, ACTN4, ACTR1A, ADAP1, ADAR, ADRM1, AIP, AKR1A1, AKT1, ALDH3B1, ALDOA, ALG12, ANAPC2, AP2A2, AP2M1, AP2S1, APOBEC3C, APRT, ARF3, ARF5, ARFGAP1, ARFGAP2, ARFIP2, ARHGDIA, ARHGDIB, ARHGEF1, ARHGEF11, ARHGEF2, ARID1A, ARL6IP4, ARRB2, ATF5, ATG4B, ATG9A, ATP13A1, ATP1A1, ATP6AP1, ATP6V0E1, ATP6V1F, AUP1, AURKAIP1, B3GAT3, BANF1, BAP1, BBLN, BCKDHA, BCKDK, BCL7B, BCR, BRD2, BRMS1, C12orf43, C19orf53, CABIN1, CAD, CALCOCO1, CALM3, CALR, CAMK1, CAMKK2, CANT1, CAP1, CAPN1, CAPNS1, CAPZB, CBX4, CBX6, CCDC22, CCDC69, CCND3, CD3E, CD7, CD74, CD81, CDC25B, CDK5, CENPB, CES2, CFL1, CHCHD2, CHD3, CHD8, CHMP1A, CHMP6, CIAPIN1, CIC, CIDEB, CIRBP, CIZ1, CKAP5, CLN3, CLPP, CLPTM1, CLSTN1, CLTB, CNN2, CNNM3, CNOT3, CNPY3, COASY, COMMD9, COPE, COPS6, COPS7A, CORO1B, COX6B1, COX8A, CPSF1, CPSF7, CSF3R, CSK, CSNK1D, CSNK1G2, CSNK2B, CSRP1, CST3, CTDSP1, CTRL, CTSD, CUEDC2, CUX1, CXXC1, CYC1, CYFIP2, DBI, DCPS, DCTN1, DCTN6, DCXR, DDA1, DDB1, DDX19A, DDX24, DDX41, DDX49, DENND4B, DGAT1, DHX30, DIAPH1, DNASE1L1, DNM2, DPYSL2, DRAP1, DRG1, DRG2, DUSP22, DVL3, DYNLT1, EDF1, EHMT2, EIF3B, EIF3K, EIF4EBP1, EIF4G1, ELF1, ELMO2, ELOVL1, EMP3, EP400, ERAL1, ERCC1, ETFB, ETHE1, EVL, EZR, FAF1, FAM32A, FAM53B, FBRS, FBXL12, FCGRT, FHIP2B, FHOD1, FIBP, FLII, FLNA, FLOT2, FOXJ2, FURIN, FXYD5, FYN, GAA, GABARAP, GADD45GIP1, GAK, GALNT6, GANAB, GBF1, GGA3, GIT1, GMPPA, GNAI2, GNB2, GORASP1, GORASP2, GPAA1, GPI, GPS1, GPS2, GPX4, GRINA, GRK6, GSS, GSTP1, GTF3C5, GTPBP1, GYS1, HCLS1, HDAC1, HDAC5, HDAC6, HDLBP, HECTD3, HGS, HK1, HLA-A, HLA-DMA, HLA-DMB, HMG20A, HMG20B, HMGXB4, HNRNPAB, HNRNPUL1, HRAS, HSD17B10, HYOU1, IFI35, IL2RG, ILF3, ILK, INTS1, INTS15, IQSEC1, IRF3, ITGA5, ITGAL, ITPK1, JUNB, JUND, KAT5, KATNB1, KCNAB2, KCTD13, KDELR1, KDM6B, LARP1, LDB1, LGALS9, LIMD2, LRP10, LSM1, LSM2, LSM4, LY86, LZTR1, M6PR, MADD, MAN2B1, MAN2B2, MAP1S, MAP3K11, MAP3K14, MAP3K3, MAP4, MAP7D1, MAPK3, MARK2, MAZ, MBD1, MBD3, MCM5, MCRS1, MEA1, MED12, MED15, MED22, MED24, MEN1, MEPCE, MGRN1, MID1IP1, MKNK2, MLF2, MLST8, MRPL16, MRPL2, MRPL4, MRPS2, MRPS7, MSN, MTA1, MTCH1, MTMR14, MXD4, MYBBP1A, MYD88, MYH9, MYO9B, NAGPA, NAPA, NAT10, NBEAL2, NCSTN, NDUFA1, NDUFA10, NDUFA13, NDUFA6, NDUFAB1, NDUFB11, NDUFB7, NDUFS3, NECAP2, NFE2L1, NFIC, NFKB2, NHP2, NKIRAS2, NMT1, NOP10, NOP14, NPLOC4, NR1H2, NRBP1, NUCB1, NUDC, NUP210, NUP62, NUP93, NXF1, OGDH, OS9, OTUB1, OXA1L, P4HB, P4HTM, PANK4, PEBP1, PEF1, PEPD, PER1, PES1, PFDN2, PFKL, PFN1, PGLS, PHB2, PHF1, PI4KB, PIAS3, PIGT, PIH1D1, PIN1, PIP5K1C, PITPNB, PITPNM1, PITRM1, PKN1, PLD3, PLEKHB1, PLEKHJ1, PLEKHO1, PLK3, PLOD1, PLOD3, PNKP, PNPLA2, PNPLA6, POLD4, POLR2E, POLR2I, POLR2L, POR, PPIA, PPIH, PPM1F, PPM1G, PPME1, PPP1CA, PPP1R11, PPP1R15A, PPP1R7, PPP2R1A, PPP2R5D, PPP4C, PPRC1, PQBP1, PRAF2, PRDX1, PRKAR2A, PRKCSH, PRKD2, PRPF3, PRPF6, PRPF8, PRR14, PSMA4, PSMB1, PSMB10, PSMB3, PSMB4, PSMB6, PSMB7, PSMC4, PSMD3, PSMD8, PSME1, PSME3, PTOV1, PTPN6, PTPN9, PTS, PYGB, R3HDM2, RAB1B, RABAC1, RABGGTA, RAD9A, RALY, RANBP3, RAPGEF1, RARA, RBCK1, RBM10, RBM15B, RBM23, RBM42, REEP5, RELA, RELB, RER1, RFNG, RHBDF2, RHOG, RIC8A, RIN3, RNF126, RNF167, RNF216, RNF220, RNF40, RNPEPL1, RNPS1, RPAP1, RPL36, RPRD2, RPS19, RPS6KB2, RRAGC, RRBP1, SAP130, SAP30BP, SART1, SBF1, SCAMP2, SCAMP3, SCAND1, SCAP, SDF4, SEC13, SEC16A, SEC24C, SEC31A, SEC61A1, SERPINB6, SETD3, SF1, SF3A2, SF3A3, SF3B2, SF3B4, SF3B5, SFXN3, SH2B2, SH3BGRL3, SH3BP2, SH3GLB2, SH3TC1, SHC1, SIGIRR, SIGMAR1, SIPA1, SIRT2, SIVA1, SKIC2, SLC1A5, SLC25A1, SLC25A11, SLC27A3, SLC35H1, SLC38A10, SLC75A1, SMARCC2, SMG5, SMG7, SND1, SNRNP70, SNRPA, SNRPB, SNRPD3, SOD1, SON, SPCS1, SPG7, SPOCK2, SREBF2, SRM, SRRM1, SRRM2, SRRT, SSNA1, SSR2, SSRP1, ST3GAL1, STARD3, STARD7, STAT3, STAT6, STK10, STK25, STOML2, STRN4, STUB1, STX5, STXBP2, SUPT4H1, SUPT5H, SUPT6H, SYNGR2, TACC3, TAF10, TAF6, TAGLN2, TAPBP, TBC1D10B, TBC1D13, TBCB, TCF25, TEX261, TGFB1, THAP4, THAP7, TIMM13, TIMP1, TLN1, TM9SF4, TMEM109, TMEM147, TMEM214, TMEM222, TMEM39B, TMSB10, TNFAIP2, TNIP1, TOM1, TP53, TPP1, TRABD, TRAF1, TRIM28, TRIM44, TRIM62, TRMT1, TRPC4AP, TSC2, TSC22D4, TTLL12, TUBB, TUBGCP2, TXLNA, TXN2, TYK2, UBA1, UBAP2L, UBE2L3, UBE2Z, UBR4, UBTF, UCHL3, UCP2, UFC1, UNC119, UPF1, UQCRC1, UQCRQ, USE1, USF2, USP11, UVRAG, VAMP2, VAMP8, VKORC1, VPS28, VPS37B, VPS39, VPS52, VRK3, WAS, WASF2, WBP2, WDR13, WIPF2, WWP2, XAB2, XRCC1, YJU2B, ZBTB48, ZFP36L2, ZNF207, ZNF282, ZNF335, ZNF384, ZNF580, ZNHIT1, ZNHIT3, ZYX

Column: HSR2-8-e71488-s003.xlsx-Sheet1-Unnamed_1
Genes (480): ABHD2, ABR, ACAP2, ACOT9, ACOX1, ACSL1, ACTG1, ACTR3, ADAM10, ADAM17, ADAM9, ADAP2, ADM, ADPGK, AHR, ALAS1, AMPD2, ANPEP, ANXA5, ANXA7, AP1B1, APLP2, ARAP1, ARF4, ARFGAP3, ARL8B, ARPC1A, ARRB1, ASAH1, ASAP1, ATF3, ATG3, ATG7, ATP1B3, ATP2A2, ATP6AP2, ATP6V0B, ATP6V0D1, ATP6V1A, ATP6V1B2, AZIN1, B4GALT5, BACH1, BASP1, BCL2A1, BCL3, BCL6, BID, BIN3, BLTP3B, BNIP2, C3, C5AR1, CALCOCO2, CANX, CAPG, CAPRIN1, CAPZA2, CCDC88A, CCR1, CD14, CD163, CD46, CD58, CD63, CD86, CDC50A, CDKN1A, CEBPA, CEBPB, CEBPD, CHMP1B, CHMP2A, CHMP2B, CHST11, CHST15, CHSY1, CHUK, CLEC4A, CLIC1, CLIC4, CLIP1, CLTC, CMTM6, CORO1C, COTL1, CPD, CREG1, CRK, CSGALNACT2, CTBS, CTNNA1, CTSA, CTSB, CTSS, CYB5R4, CYBA, CYFIP1, CYP1B1, CYTH4, DAPK1, DAZAP2, DDAH2, DENND3, DENND5A, DHX8, DMXL2, DPYD, DRAM1, DUSP10, DUSP3, DUSP5, DUSP6, DYSF, EDEM2, EFHD2, EHD4, EIF4E2, ELF4, ENY2, EPB41L3, ETF1, ETS2, ETV6, EVI2B, FBP1, FCER1G, FCN1, FFAR2, FLOT1, FLVCR2, FNDC3B, FOSL2, FPR2, G0S2, G6PD, GAB2, GABARAPL1, GALC, GALNT1, GAPDH, GAS7, GLA, GLB1, GLUL, GMFB, GNA15, GNAI3, GPBP1L1, GPR65, GRB2, GRN, GSN, GSR, GSTO1, GUSB, GYG1, HBEGF, HCK, HEBP1, HEXB, HIF1A, HK2, HLX, HMOX1, HNMT, HOMER3, HPSE, HSBP1, HTATIP2, ICAM1, IER3, IER5, IFI30, IGF2R, IL10RB, IL13RA1, IL1B, IL1RN, IMPDH1, IQGAP1, IRAK1, IRF1, IRF9, ITGAM, ITGAV, JMJD6, KCTD12, KCTD5, KIAA0232, KIAA0513, KIF1B, KLHL2, KYNU, LAMP2, LAPTM4A, LAPTM5, LASP1, LBR, LCP1, LCP2, LGALS1, LHFPL2, LILRA1, LILRB3, LPGAT1, LRP1, LRPAP1, LRRC59, LRRFIP1, LTBR, LY96, LYN, MAFB, MAFF, MAN2A2, MANBA, MAP1LC3B, MAP2K1, MAP3K2, MAP3K8, MAPK1, MAPK14, MAPKAPK2, MAPKAPK3, MAPRE1, MARCKS, MBOAT7, MCL1, MED13, METTL9, MKNK1, MLX, MMP9, MNT, MPDU1, MPP1, MR1, MTF1, MTMR3, MVP, MXD1, MYO1F, MYO5A, MYOF, NADK, NAGA, NAGK, NAMPT, NANS, NBN, NCF2, NCOA4, NDRG1, NETO2, NEU1, NFIL3, NFKBIA, NFKBIE, NINJ1, NMI, NPC2, NPEPPS, NPL, NPTN, NRIP3, NT5C2, NUMB, OAT, OAZ1, OAZ2, OGFRL1, OSBPL11, PACSIN2, PCTP, PDE4A, PDIA6, PEA15, PELI1, PFKFB3, PGD, PGK1, PGS1, PHC2, PICALM, PIK3R5, PILRA, PISD, PITPNA, PJA2, PLA2G7, PLAUR, PLBD1, PLEKHB2, PLEKHM2, PLIN3, PLSCR1, PLXDC2, PLXNB2, PLXNC1, PLXND1, POMP, PPIF, PPP2CA, PPP4R1, PPT1, PRKACA, PRKCD, PRMT2IP, PSAP, PSEN1, PSMA1, PSMA3, PSMD1, PSMD2, PSTPIP2, PTAFR, PTPN12, PTPRE, PTTG1IP, PYGL, QKI, QPCT, RAB1A, RAB21, RAB2A, RAB31, RAB32, RAB5A, RAB5C, RAB8A, RAB8B, RAC1, RAD23B, RAF1, RALB, RAP2C, RASSF2, RASSF4, RBM47, RBPJ, RCBTB2, RCOR1, REEP4, RGS19, RHOQ, RIN2, RIT1, RLIM, RNF13, RNF130, RNF19B, RNF24, RNF7, RPN1, RPS6KA1, RTN3, RXRA, RYBP, S100A10, S100A11, S100A12, S100A8, SAR1B, SAT1, SBF2, SBNO2, SCARB2, SCPEP1, SDC4, SDCBP, SECTM1, SERPINA1, SERPINB1, SERTAD3, SGK1, SGPL1, SH3GLB1, SHOC2, SIRPA, SLC16A3, SLC16A6, SLC25A24, SLC2A6, SLC30A1, SLC31A1, SLC31A2, SLC35B1, SLC3A2, SLC43A3, SLC6A6, SLC7A7, SMAD7, SMPDL3A, SNAP29, SNF8, SNX11, SNX3, SPCS3, SPHK1, SS18, ST3GAL6, STK38L, STX12, SYK, SYNJ1, TACC1, TALDO1, TANK, TBC1D1, TBC1D8, TBK1, TBXAS1, TCF7L2, TCIRG1, TET3, TFE3, TGFBI, THBS1, TIMP2, TKT, TLE4, TLR1, TM6SF1, TM9SF2, TMBIM6, TMED5, TMEM127, TMEM165, TMEM33, TMEM59, TNFRSF1A, TOLLIP, TP53BP2, TPD52L2, TREM1, TRIB1, TRIM8, TRIOBP, TRIP12, TRPS1, TSG101, TSPO, TXN, TXNRD1, TYMP, TYROBP, UBAC1, UBAP1, UBE2A, UBE2D1, UBE2D3, UBE2J1, UBXN2B, UPP1, USP15, USP3, USP32, VAMP3, VAPA, VASP, VDR, VIM, VPS26A, WDFY3, WDR1, WDR26, WIPI1, WSB2, WTAP, YIPF1, YPEL5, YTHDF3, ZEB2, ZFAND3, ZFAND5, ZFYVE16, ZMIZ1, ZMPSTE24, ZNF267

Column: HSR2-8-e71488-s002.xlsx-Sheet1-Unnamed_4
Genes (936): AACS, AASDHPPT, ABCA7, ABHD3, ACAA1, ACAD8, ACADM, ACAP2, ACD, ACOT13, ACP2, ACSL1, ACTA2, ACTN1, ACTR10, ACVR1, ACVR2A, ACYP1, ACYP2, ADAMDEC1, ADAP1, ADAR, ADIPOR2, ADM, AFG2B, AGL, AHCY, AHCYL1, AKAP9, AKR1A1, AKR1C2, AKR1D1, AKT1, ALCAM, ALDH9A1, ALG5, ALG6, ALKBH1, ALOX5AP, ALPK1, AMDHD2, AMIGO2, AMT, ANKRA2, ANKS1A, ANP32B, ANPEP, ANXA3, ANXA5, AP2A2, AP2M1, AP2S1, APOLD1, APOO, ARAP3, ARFIP1, ARG1, ARHGDIB, ARHGEF10L, ARHGEF18, ARHGEF2, ARHGEF3, ARHGEF6, ARL6IP5, ARL8B, ARMC7, ARPC1B, ASCC2, ASNSD1, ASXL2, ATG12, ATIC, ATOX1, ATP1A1, ATP1B1, ATP2B4, ATP6AP1, ATP6AP2, ATP6V0B, ATP6V0E2, ATP6V1A, ATP6V1B2, ATP6V1E1, ATP6V1H, ATP8B1, ATXN1, ATXN2L, AUH, B4GALT5, BAG1, BANF1, BASP1, BBS1, BCKDK, BCL2L13, BCR, BLTP1, BSDC1, BTBD1, BTBD3, BTF3, BTNL3, BZW2, C11orf58, C11orf68, C1D, C1GALT1C1, C1orf216, C3, C5AR1, C5orf15, CA2, CAB39, CACYBP, CADM1, CALCOCO1, CALM3, CANT1, CAP1, CAPG, CAPZA2, CAPZB, CASP5, CAT, CATSPER2, CBX6, CBX7, CCDC59, CCDC82, CCDC92, CCL4, CCND3, CCNG1, CCNK, CCR1, CD14, CD2, CD3D, CD58, CD59, CD63, CD81, CD9, CDC14A, CDC25B, CDIPT, CDK4, CDKN2AIP, CEACAM6, CEBPB, CENPB, CETN2, CETN3, CFL1, CHCHD3, CHD2, CHI3L1, CHMP5, CHSY1, CIB1, CISD1, CLASP1, CLEC4A, CLIC1, CNIH4, COMMD10, COMMD8, COPS4, COPS5, COPS7A, COPZ1, CORO1C, COX6B1, COX6C, COX7A2, COX7A2L, CPM, CPNE3, CPOX, CPSF4, CPSF7, CPT1A, CRADD, CREB3L2, CREG1, CRELD2, CRIP1, CRLF3, CROT, CRYZ, CSGALNACT1, CSK, CSNK2B, CSRP1, CSTF3, CSTPP1, CTDSP1, CTNNBL1, CTSF, CTSH, CX3CR1, CXCL10, CXCL3, CXCL5, CXCL6, CXXC1, CYB5B, CYB5R3, CYCS, CYFIP1, CYP27A1, CYTIP, DAB2, DAD1, DAZAP2, DBI, DCAF8, DCP2, DCTN3, DDIT3, DDX6, DDX60, DECR1, DENND4B, DENND5A, DERA, DFFB, DHRS9, DHX16, DMC1, DNMT1, DOCK4, DOHH, DOK1, DOLPP1, DPP8, DPYSL2, DRAM1, DUSP22, DUSP3, DVL3, DYNLL1, DYRK3, E2F3, E4F1, EBNA1BP2, ECE1, ECHDC2, ECHS1, EDEM1, EDF1, EEF1A1, EFHD2, EFR3A, EHD1, EHMT1, EIF1B, EIF2S1, EIF3H, EIF3L, EIF4E, EIF4G2, EIF6, ELF3, ENOPH1, ERMP1, ERP29, EVI2A, EVL, EXOC5, F2R, FAIM, FAM117A, FAM171A1, FAM20B, FAM53C, FANCC, FARS2, FASTKD3, FAU, FBXO46, FCGR2B, FCGR3B, FFAR2, FHOD1, FKBP11, FKBP5, FKTN, FN1, FPR2, FRAT1, FRAT2, FRMD4B, FTO, FUCA1, FUS, GAB2, GABARAPL2, GALC, GALNT11, GAPDH, GAR1, GATAD2A, GBE1, GBP1, GCA, GCHFR, GCLM, GEMIN6, GFOD1, GGCT, GHITM, GIN1, GIT1, GLA, GLB1, GLO1, GLRX, GLRX5, GLUL, GMFB, GMPR2, GNAI2, GNB1, GNPAT, GNPDA1, GOLGA3, GOLGA8A, GORASP1, GORASP2, GPD1L, GPN3, GPNMB, GPX3, GRINA, GSPT2, GSTM3, GSTO1, GTF2A2, GTF2H5, GUK1, GYG1, GYS1, HAUS2, HAUS4, HCK, HCLS1, HDAC1, HDAC2, HDAC3, HDGF, HEBP1, HERC5, HEXB, HGS, HIGD1A, HINT1, HLA-DMA, HLA-DMB, HLA-F, HLA-G, HLTF, HLX, HMBOX1, HMG20A, HMGB2, HMGN3, HMGN4, HNRNPD, HPRT1, HPS6, HPSE, HSD11B1, HSD17B12, HSP90AA1, HYOU1, ICAM2, IDO1, IER3, IFFO1, IFI35, IFIT1, IFITM2, IFT88, IGF2R, IL10RB, IL13RA1, IL1B, IL1R2, IL32, IL4R, IL6, IMP3, IMPA1, IMPDH2, INPP1, INPP5E, INTS12, IRF1, IRF3, IRF9, ISCU, ISG15, ISG20, ITGA5, ITGAE, ITGAV, ITGB3BP, ITK, JTB, KCTD12, KIAA0232, KIAA0513, KIF3B, KLF12, KLHL2, KLRF1, KMO, KRCC1, KRT10, KRT23, LAMP2, LAMP3, LAP3, LASP1, LAX1, LCOR, LDHB, LEMD3, LEPROTL1, LGALS1, LGALS3, LHFPL2, LILRB3, LIPA, LMNB1, LPAR6, LPP, LRP10, LRRC8D, LRRFIP1, LSM1, LSM2, LSM3, LSM5, LSM7, LSR, LTA4H, LTB, LXN, LY96, LYRM1, LYRM2, LYRM4, LZTR1, M6PR, MAEA, MAFB, MAFF, MAN2B2, MANF, MANSC1, MAP2K2, MAP2K4, MAP7D1, MAPKAPK3, MARCKS, MARCKSL1, MAT2A, MAT2B, MATR3, MBD2, MCCC1, MCM3, MCRS1, MDH1, MDH2, MDM4, ME1, METAP1, METTL4, MGAM, MGST3, MIA2, MITF, MKKS, MKNK1, MKNK2, MLLT11, MMP25, MMP9, MMS19, MNDA, MOSPD3, MPV17, MREG, MRPL11, MRPL13, MRPL15, MRPL17, MRPL22, MRPL23, MRPL33, MRPL39, MRPS27, MRPS31, MS4A4A, MSL1, MT1G, MTA2, MTCH1, MX1, MX2, MXI1, MXRA7, MYD88, MYL12B, MYL9, NACA2, NAGK, NAP1L1, NAT1, NCAPG2, NCF2, NCKIPSD, NCOA4, NDRG1, NDUFA1, NDUFA3, NDUFA8, NDUFAB1, NDUFAF1, NDUFB2, NDUFB3, NDUFB5, NDUFB6, NDUFB8, NDUFS5, NDUFV1, NEIL1, NELL2, NFAT5, NFE2L3, NFKBIA, NFU1, NHP2, NIF3L1, NMB, NMI, NOC3L, NOL7, NOP10, NOTCH1, NPL, NPTN, NR4A1, NT5E, NUCB2, NUMB, NUP37, OAS2, OAS3, OAZ1, OAZ2, OLFML2B, OLR1, ORAI3, ORMDL2, OSTM1, P2RX4, P2RY6, PABPC3, PACSIN2, PAM, PAPSS1, PARK7, PASK, PCF11, PCTP, PDCD10, PDCD6, PDE4B, PDE4C, PDGFC, PDIA5, PEA15, PECAM1, PEF1, PEX11B, PEX14, PFDN5, PFKFB3, PFN1, PFN2, PGF, PGM1, PGP, PHAF1, PHF11, PI3, PIGF, PIGP, PIK3C3, PILRA, PIP4K2A, PISD, PJA2, PKD2, PLA2G7, PLAC8, PLAU, PLEKHB1, PLG, PLIN2, PLIN3, PLOD3, PMP22, PMVK, PNPLA6, PNPO, POGK, POLE3, POLR1D, POLR2F, POLR2H, POP5, POT1, PPIA, PPIH, PPM1F, PPP1R11, PPP2CA, PPP4R1, PPT1, PRB3, PRDX1, PRDX4, PRF1, PRMT1, PRMT7, PROCR, PRR5L, PSMA1, PSMA4, PSMA6, PSMB10, PSMC2, PSPC1, PTAFR, PTDSS1, PTGS2, PTTG1IP, PUM2, PUS3, PYGL, QPCT, RAB11A, RAB11B, RAB11FIP1, RAB3IL1, RAB5B, RAC1, RAD21, RAD51AP1, RALA, RALB, RAPGEF6, RASGRP1, RASSF7, RBM47, RBX1, RCBTB2, RDX, REEP5, REPIN1, REXO2, RFTN1, RFX1, RGL1, RGS19, RHBDF2, RHEB, RHOC, RHOG, RIC8A, RIN2, RING1, RLIM, RLN2, RMI1, RNASE1, RNF123, RNF139, RNF170, RNF220, RNF44, ROCK2, RPA2, RPA3, RPL15, RPL22, RPL27A, RPL28, RPL3, RPL30, RPL31, RPL35A, RPL36, RPL38, RPL5, RPS14, RPS16, RPS19, RPS20, RPS23, RPS24, RPS6, RPS6KA1, RSAD1, RSAD2, RTN1, RTN4, RWDD2B, RXRA, S100A10, S100A11, S100A8, S100P, S100PBP, SAE1, SALL2, SCAND1, SCAP, SCRN1, SDC2, SDCBP, SDF2L1, SDHB, SEC11A, SEC14L1, SEC16A, SEC61G, SELENBP1, SEMA4D, SERPINA1, SERTAD2, SET, SF3B4, SGK1, SGTA, SH3BGRL3, SH3GL1, SH3YL1, SIDT1, SIDT2, SKAP2, SKIC2, SKIC8, SKP1, SLC12A9, SLC22A14, SLC25A20, SLC25A44, SLC25A5, SLC26A2, SLC27A3, SLC2A6, SLC31A2, SLC35A1, SLC36A1, SLC38A12, SLC38A2, SLC38A6, SLC7A7, SLCO2B1, SLPI, SMAD7, SNCA, SNRPD2, SNRPF, SNUPN, SNX10, SPATA2L, SPCS1, SPINK1, SPOCK2, SPP1, SRP14, SS18L1, SS18L2, SSR4, STAG3, STOM, STYXL1, SUCLA2, SUCLG2, SUMO3, SUMO4, SURF2, TACC3, TAF1A, TAGLN2, TALDO1, TBC1D10B, TBC1D4, TCEA2, TGFB1, TGFBI, THRAP3, THYN1, TIMCC, TIMM50, TIMM8B, TIMP1, TKT, TLR1, TLR5, TM2D1, TM2D3, TM6SF1, TMBIM1, TMBIM6, TMCO1, TMEM123, TMEM14A, TMEM176A, TMEM41B, TMEM51, TMEM80, TMEM87A, TNFAIP6, TNFAIP8, TNFRSF1A, TNIP1, TNS3, TOMM20, TPI1, TPRKB, TRAM1, TRAPPC4, TRAPPC6A, TRIM52, TRIM68, TRIP12, TRIP4, TRIT1, TRMT5, TSC1, TSEN34, TSPAN31, TSPAN5, TSPO, TSPYL1, TSPYL4, TTC31, TUBA1B, TUBA3C, TUBB1, TUBD1, TXLNA, TXN, TXNDC9, TXNRD1, UBA1, UBA52, UBAC1, UBB, UBE2L6, UBE2M, UBE2V2, UBE4A, UBXN2B, UCHL5, UCP2, UFC1, UFSP2, UNC50, UQCRB, UQCRC1, UQCRQ, USP3, USP47, USP6, UTP14A, UTP18, VAMP8, VASH1, VAT1, VBP1, VCPIP1, VEGFB, VGLL4, VILL, VIM, VNN2, VPS37C, VPS4B, VPS53, VPS72, WAS, WBP2, WDR47, WDR73, WIPF1, WRNIP1, WSB2, WWC3, XPC, XRCC2, YIPF2, YIPF3, YPEL5, YTHDF1, YTHDF2, YWHAB, YWHAH, ZBTB38, ZC3H4, ZDHHC6, ZFYVE16, ZMPSTE24, ZNF14, ZNF189, ZNF217, ZNF22, ZNF232, ZNF274, ZNF410, ZNF430, ZNF518A, ZNF544, ZNF665, ZNF706, ZNF768, ZNF91, ZYX

Column: HSR2-8-e71488-s001.xlsx-Sheet1-Supplementary_data_file_3_Common_genes_between_DEGs_H-post_as_well_as_DEGs_H-pre_and_genes_in_modules_blue_and_green
Genes (116): ADAP1, ADAR, AKR1A1, AKT1, AP2A2, AP2M1, AP2S1, ARHGDIB, ARHGEF2, ATP1A1, ATP6AP1, BANF1, BCKDK, BCR, CALCOCO1, CALM3, CANT1, CAP1, CAPZB, CBX6, CCND3, CD81, CDC25B, CENPB, CFL1, COPS7A, COX6B1, CPSF7, CSK, CSNK2B, CSRP1, CTDSP1, CXXC1, DBI, DENND4B, DPYSL2, DUSP22, DVL3, EDF1, EVL, FHOD1, GIT1, GNAI2, GORASP1, GORASP2, GRINA, GYS1, HCLS1, HDAC1, HGS, HLA-DMA, HLA-DMB, HMG20A, HYOU1, IFI35, IRF3, ITGA5, LRP10, LSM1, LSM2, LZTR1, M6PR, MAN2B2, MAP7D1, MCRS1, MKNK2, MTCH1, MYD88, NDUFA1, NDUFAB1, NHP2, NOP10, PEF1, PFN1, PLEKHB1, PLOD3, PNPLA6, PPIA, PPIH, PPM1F, PPP1R11, PRDX1, PSMA4, PSMB10, REEP5, RHBDF2, RHOG, RIC8A, RNF220, RPL36, RPS19, SCAND1, SCAP, SEC16A, SF3B4, SH3BGRL3, SKIC2, SLC27A3, SPCS1, SPOCK2, TACC3, TAGLN2, TBC1D10B, TGFB1, TIMP1, TNIP1, TXLNA, UBA1, UCP2, UFC1, UQCRC1, UQCRQ, VAMP8, WAS, WBP2, ZYX

Column: HSR2-8-e71488-s001.xlsx-Sheet1-Unnamed_1
Genes (139): ACAP2, ACSL1, ADM, ANPEP, ANXA5, ARL8B, ATP6AP2, ATP6V0B, ATP6V1A, ATP6V1B2, B4GALT5, BASP1, C3, C5AR1, CAPG, CAPZA2, CCR1, CD14, CD58, CD63, CEBPB, CHSY1, CLEC4A, CLIC1, CORO1C, CREG1, CYFIP1, DAZAP2, DENND5A, DRAM1, DUSP3, EFHD2, FFAR2, FPR2, GAB2, GALC, GAPDH, GLA, GLB1, GLUL, GMFB, GSTO1, GYG1, HCK, HEBP1, HEXB, HLX, HPSE, IER3, IGF2R, IL10RB, IL13RA1, IL1B, IRF1, IRF9, ITGAV, KCTD12, KIAA0232, KIAA0513, KLHL2, LAMP2, LASP1, LGALS1, LHFPL2, LILRB3, LRRFIP1, LY96, MAFB, MAFF, MAPKAPK3, MARCKS, MKNK1, MMP9, NAGK, NCF2, NCOA4, NDRG1, NFKBIA, NMI, NPL, NPTN, NUMB, OAZ1, OAZ2, PACSIN2, PCTP, PEA15, PFKFB3, PILRA, PISD, PJA2, PLA2G7, PLIN3, PPP2CA, PPP4R1, PPT1, PSMA1, PTAFR, PTTG1IP, PYGL, QPCT, RAC1, RALB, RBM47, RCBTB2, RGS19, RIN2, RLIM, RPS6KA1, RXRA, S100A10, S100A11, S100A8, SDCBP, SERPINA1, SGK1, SLC2A6, SLC31A2, SLC7A7, SMAD7, TALDO1, TGFBI, TKT, TLR1, TM6SF1, TMBIM6, TNFRSF1A, TRIP12, TSPO, TXN, TXNRD1, UBAC1, UBXN2B, USP3, VIM, WSB2, YPEL5, ZFYVE16, ZMPSTE24

Column: HSR2-8-e71488-s001.xlsx-Sheet1-Unnamed_3
Genes (70): ACD, ADAP1, ADAR, AKR1A1, AKT1, AP2S1, ARFGAP1, ARHGDIB, ARHGEF2, ATF5, BANF1, BAP1, BCKDK, CALCOCO1, CALM3, CANT1, CAPN1, CBX6, CD81, CENPB, CFL1, DNM2, DPYSL2, EVL, FHOD1, GIT1, GORASP1, GRINA, HGS, HYOU1, ITGA5, JUND, LDB1, LRP10, LZTR1, MAP7D1, MKNK2, MYD88, NUCB1, PLD3, PLEKHB1, PLOD1, PLOD3, PNPLA6, PPIA, PPM1F, PPP1R11, PPP1R15A, R3HDM2, RHBDF2, RHOG, RPL36, RPS19, SCAND1, SEC16A, SF3B4, SH2B2, SH3GLB2, SNRNP70, STXBP2, TACC3, TBC1D10B, TGFB1, TMEM214, TMEM39B, TNIP1, UCP2, UQCRQ, WBP2, ZNF282

Column: HSR2-8-e71488-s001.xlsx-Sheet1-Unnamed_4
Genes (56): ADAP2, ADM, ATF3, ATG3, B4GALT5, C3, C5AR1, CAPG, CAPZA2, CCDC88A, CCR1, CD14, CDKN1A, CEBPB, CHSY1, CSGALNACT2, CYFIP1, DUSP3, FLVCR2, GLUL, GNA15, GSTO1, IER3, IL1B, ITGAV, KIAA0513, LGALS1, LHFPL2, LY96, MAFB, MAFF, MARCKS, MKNK1, MMP9, MNT, NDRG1, NFKBIA, NPL, NRIP3, PACSIN2, PFKFB3, PLA2G7, PLIN3, RBM47, RIN2, S100A10, SBNO2, SGK1, SLC31A2, SLC7A7, TGFBI, TRIB1, TXNRD1, UBAC1, UBE2D1, UBXN2B
